Source: Rummagene, which extracts columns of genes from supplementary tables. Genes are given as human symbols even where the study used another organism, and not in the table's order.

Genes (1347): AAGAB, AAMP, ABCA13, ABCB10, ABCG8, ABHD12B, ABL2, ABLIM2, ABR, ACBD3, ACER3, ACKR1, ACTN4, ACYP2, ADAM12, ADAM32, ADAMTS1, ADAMTS17, ADAMTS2, ADAMTS8, ADAMTS9, ADAP1, ADARB1, ADCY10, ADGRB1, ADGRB3, ADGRL2, ADGRL3, ADH4, ADPRM, AFAP1, AFF3, AFG1L, AFMID, AGAP1, AGK, AGTPBP1, AIDA, AJAP1, AK9, AKAP12, AKAP13, AKAP19, AKNAD1, AKT3, ALK, ALLC, ALX4, AMOTL2, AMPH, ANK2, ANKMY1, ANKRD18B, ANKRD33, ANKRD44, ANO1, ANO6, ANTXR2, AP2A2, AP3S1, APBB1IP, APCDD1, APP, AQP3, AQP8, ARB2A, ARFIP2, ARG2, ARHGAP15, ARHGAP40, ARHGAP44, ARHGAP8, ARHGEF10, ARHGEF28, ARHGEF7, ARID1B, ARIH1, ARL16, ARL8B, ARMC9, ARRDC4, ART3, ASPH, ASTN1, ASTN2, ASXL2, ATAD5, ATF7IP, ATG12, ATG16L1, ATG4C, ATP11A, ATP23, ATP2B2, ATP2C2, ATP5MK, ATP6V1C1, ATP8B1, ATXN7, AURKC, AUTS2, AVIL, AVL9, AXL, B3GALT1, B3GAT1, B3GAT3, B4GALNT4, BACE1, BACH2, BASP1, BATF, BCAS1, BCCIP, BCL2, BEND4, BICRA, BIN2, BIRC5, BIRC6, BLM, BLZF1, BMP2, BMP6, BNIP3L, BOD1L1, BORCS8, BPI, BRAF, BTLA, C10orf88, C11orf42, C11orf87, C16orf95, C22orf31, C5, C6orf118, C8orf34, C8orf58, C9orf152, CA10, CABLES1, CABS1, CACNA1A, CACNA2D1, CACNA2D2, CACNA2D3, CACNB4, CACNG1, CADM2, CADM3, CADPS, CADPS2, CALU, CAMK1D, CAMK2A, CAMTA1, CAP2, CAPN10, CAPN11, CAPN3, CAPS2, CARNMT1, CASP7, CATSPER1, CATSPER4, CATSPERD, CATSPERT, CAV3, CCAR2, CCDC126, CCDC148, CCDC154, CCDC3, CCDC30, CCDC40, CCDC63, CCDC85C, CCDC88A, CCKAR, CCL17, CCNK, CCSER1, CD80, CD82, CDC123, CDH13, CDH18, CDH2, CDH22, CDH23, CDHR5, CDK14, CDK6, CDKAL1, CDKN1A, CDO1, CDT1, CEACAM21, CELA1, CELF4, CEP131, CEP162, CEP164, CEP295NL, CERK, CFAP276, CFAP300, CFAP54, CFAP58, CFAP90, CFAP92, CHCHD2, CHD6, CHI3L2, CHID1, CHL1, CHMP3, CHST9, CHSY3, CHTF18, CIAPIN1, CIB4, CIDEA, CIMAP2, CLCA1, CLCC1, CLCN7, CLDN1, CLDN16, CLEC12B, CLEC1B, CLEC9A, CLGN, CLPB, CLTA, CLUH, CLUL1, CMIP, CMSS1, CMTM7, CNBD1, CNKSR1, CNNM2, CNOT10, CNTD1, CNTN4, CNTNAP2, CNTNAP4, CNTNAP5, CNTRL, COA3, COBLL1, COL23A1, COL25A1, COL4A1, COL4A2, COL5A1, COL6A5, COLEC10, COLEC12, COP1, COPB2, COQ9, COX19, COX7A2L, CPA3, CPAMD8, CPD, CPEB1, CPM, CPNE8, CPQ, CPXM2, CRHR1, CRISPLD1, CRLF3, CRLS1, CSAD, CSGALNACT1, CSKMT, CSMD1, CSNK2A1, CST9L, CTHRC1, CTNNBIP1, CTNND2, CTTNBP2, CUBN, CXCL10, CXCL11, CYBA, CYCS, CYP19A1, CYP27B1, CYP2S1, CYP4A11, CYP4X1, CYRIA, CYRIB, CYYR1, D2HGDH, DAB1, DAB2IP, DAP3, DBNL, DCAF12, DCAF13, DCBLD1, DCC, DCD, DCDC2, DCDC2C, DCHS2, DDX1, DEAF1, DENND2B, DENND2D, DENR, DGKB, DGKI, DHODH, DHX32, DHX38, DHX57, DIP2B, DIP2C, DISC1, DISP3, DLC1, DLG2, DLGAP1, DLGAP3, DNAAF5, DNAH11, DNAH14, DNAH17, DNAH2, DNAJC13, DNHD1, DPP10, DPP8, DPYSL2, DTNB, DYNC2H1, DYNC2I1, DYNLL2, DYNLT2B, DYRK1B, EBF2, EBF4, ECI1, ECSCR, EDEM1, EFR3B, EGFLAM, EHD2, EIF1AD, ELAPOR1, EML3, ENOPH1, ENPP2, ENTPD4, EPB41, EPB41L2, EPB41L4A, EPB41L4B, EPS8L3, EQTN, ERBB4, ERCC6L2, ESM1, ESR1, ESYT2, ETNK2, EVI5, EXOC2, EXOC4, EXOC6B, EXT2, EYA2, EYS, EZH2, FA2H, FABP6, FAM110B, FAM117A, FAM133B, FAM135A, FAM13C, FAM163A, FAM169A, FAM3D, FANCI, FARS2, FASTKD1, FASTKD3, FBN2, FBXL17, FBXO32, FBXW8, FCGRT, FCN1, FER, FERMT2, FGF1, FGF12, FGF14, FGF6, FGGY, FHIP2B, FHIT, FHOD3, FILIP1L, FLI1, FLT3LG, FNDC3A, FNDC4, FOXD1, FOXJ3, FOXP1, FOXP2, FOXP4, FREM2, FRMD3, FRMD4A, FRMD4B, FRMD6, FRMD8, FSHR, FZD10, G0S2, G2E3, GAA, GABRG3, GAL3ST2, GALNT17, GALNT18, GALNT2, GALNT4, GALNTL5, GANAB, GANC, GARIN1B, GAS2, GAS7, GBX2, GCKR, GCNT7, GCSAML, GDPD3, GET4, GFM1, GJA4, GLCCI1, GLDC, GLIPR1L1, GLIPR1L2, GMNN, GNAI2, GNE, GNG13, GNG4, GNPAT, GNRH2, GOLIM4, GOPC, GPATCH2, GPC6, GPI, GPM6A, GPNMB, GPR157, GPR158, GPR31, GPR35, GPR39, GRID1, GRIN2A, GRIN2B, GRK7, GRP, GSDMD, GSG1L, GTF2IRD1, GTF2IRD2, GUCA1C, GUCA2A, GUCY1A1, GULP1, GYS2, HACD2, HACD3, HAND1, HAPLN1, HBE1, HBG2, HBS1L, HCAR1, HCAR2, HCAR3, HCN4, HCRTR2, HEPACAM2, HERC1, HEXD, HGS, HIBCH, HIVEP1, HIVEP2, HJURP, HKDC1, HLA-DQA2, HLA-DQB1, HLF, HMGA2, HNF4A, HNRNPC, HNRNPDL, HORMAD2, HOXC4, HR, HRG, HRH4, HRK, HS3ST1, HSD11B1, HSD11B1L, HSPA2, HSPG2, HTR3C, HTR3E, HYAL4, IAPP, IDNK, IER5, IFITM3, IFNAR2, IFT172, IFT27, IFT43, IFT52, IGF1, IGF1R, IGF2, IGF2R, IGFBP2, IGSF21, IKZF3, IL1RN, IL6R, IMMP2L, IMPA2, IMPACT, IMPG1, INPP1, INS-IGF2, INSIG1, INTS5, INTS6, IPCEF1, IQCH, IQCJ, IQCK, IQGAP2, ITGAL, ITGB6, ITGB8, ITPKA, ITPKB, ITPRIP, JARID2, KANK4, KAT5, KATNAL2, KCNA3, KCNB2, KCND2, KCNIP1, KCNIP4, KCNN3, KCNQ3, KCNQ5, KCTD1, KCTD14, KCTD20, KDM4C, KHDRBS1, KIAA1614, KIAA1671, KIAA1755, KIF13B, KIF16B, KIF20B, KIFAP3, KISS1, KLF12, KLF5, KLHDC8A, KLHL2, KLHL28, KLHL29, KNG1, KPNA3, KRABD1, KREMEN1, KRT37, KRT38, KRT7, KRT86, KYNU, LACRT, LAMA2, LAMA3, LAMB3, LAMB4, LAMC2, LAMP5, LARGE1, LBH, LCP1, LDB2, LDLRAD2, LHX2, LIMCH1, LIMD1, LITAF, LMBRD2, LMNA, LMNTD1, LMTK1, LMX1B, LNPK, LONP1, LONRF1, LOXL2, LPAR3, LPCAT1, LPIN3, LPP, LRCH1, LRIT3, LRP1B, LRP6, LRRC18, LRRC34, LRRC4C, LRRC63, LRRC7, LRRFIP1, LRRIQ4, LRRN2, LRRN4, LSAMP, LSMEM2, LTBP2, LTF, LTK, LUZP2, LXN, LY6D, LYNX1, LYPD6, LZIC, MACROD2, MAD1L1, MAL2, MAP2, MAP3K20, MAP4K4, MAPKAPK5, MARCHF1, MARVELD3, MAST4, MBOAT2, MCAT, MCPH1, MCTP1, MCUB, MDGA2, MDM2, MED13L, MED21, MEF2C, MEIS1, METTL1, METTL25, MEX3A, MEX3B, MFAP3L, MGAT4A, MGAT4C, MIA3, MICAL2, MICOS13, MIER3, MITF, MMP16, MMP21, MNAT1, MND1, MORC1, MPP4, MRPL12, MRPL9, MRPS22, MRPS26, MRPS5, MRS2, MSR1, MSRB3, MSTN, MSTO1, MSX2, MT1E, MT1M, MT2A, MTERF4, MTF2, MTFR1, MTG1, MTHFS, MTMR7, MTPN, MTRR, MTUS2, MUC17, MVD, MYBL2, MYL2, MYO16, MYO3B, MYO5B, MYRIP, NAA25, NALF1, NAMPT, NAV2, NAV3, NCALD, NCAM1, NCAM2, NCAN, NCKAP5, NCOA1, NCOA3, NCOA5, NCOR2, NDRG1, NDST1, NDST3, NDUFA12, NDUFB2, NDUFC2, NDUFC2-KCTD14, NEBL, NECAB2, NECTIN3, NEK7, NELL1, NFIA, NIPSNAP1, NKAIN2, NKD1, NKX2-6, NKX3-1, NLK, NLRC4, NLRP11, NLRP4, NLRP5, NME7, NMNAT1, NOL6, NOS1AP, NPEPPS, NPTX1, NR2C2AP, NR6A1, NRAP, NRCAM, NREP, NRG3, NRN1, NRXN3, NSMAF, NSUN6, NT5C2, NTM, NTN4, NTRK3, NUP98, NWD2, NXNL2, NXPE4, NXPH2, OAZ2, OAZ3, OCA2, OCIAD1, OGFOD3, OLFM3, OPCML, OPRD1, OPRM1, OR10P1, OR11G2, OR11H4, OR2C3, OR2M2, OR2M3, OR51I1, OR51I2, OR52B2, OR52E4, OR52E6, OR52E8, OR52K2, OR52W1, OSBPL1A, OSGIN1, OSMR, OVGP1, OXT, OXTR, PACS1, PAK5, PALLD, PALM2AKAP2, PALMD, PAPPA2, PAPSS1, PARD3B, PARP1, PARP10, PARP11, PASK, PAX9, PCBP3, PCDH17, PCNX2, PCYT1A, PDCD11, PDCD2L, PDE10A, PDE7A, PDLIM1, PDPN, PDXK, PDZD2, PDZRN3, PEAK1, PEBP1, PEX10, PGAP2, PGBD5, PGCKA1, PGS1, PHF21A, PHKG1, PHLPP1, PHYKPL, PI15, PI4K2B, PIAS2, PICK1, PIEZO1, PIH1D1, PIK3R1, PIP4K2A, PITPNC1, PIWIL1, PKD2L1, PKNOX2, PKP4, PLA2G4D, PLCB1, PLCB4, PLCE1, PLCH2, PLCL2, PLEC, PLXNA2, PLXNA4, PMFBP1, PNKD, POC1B, POC1B-GALNT4, PODXL2, POFUT2, POLH, POLR2F, POP1, POU2AF1, POU4F3, POU5F2, POU6F2, PPARD, PPIG, PPIH, PPM1L, PPP1R14C, PPP1R36, PPP2R1A, PPP2R2B, PPP3CA, PRDM16, PRDM5, PRELID2, PREX2, PRKAR1B, PRKCE, PRKG1, PRKG2, PRKN, PRLR, PRMT8, PRR23E, PRR5-ARHGAP8, PRSS16, PRSS48, PRTFDC1, PSAPL1, PSD3, PSME3, PSTK, PTCH1, PTH2R, PTP4A1, PTPRA, PTPRD, PTPRE, PTPRM, PTPRQ, PTPRR, PTX4, PVALB, PXDC1, PYGL, QKI, R3HCC1, RAB11FIP2, RAB17, RAB30, RAB3C, RAB44, RAB6B, RAD18, RAI14, RALBP1, RALYL, RAPGEF4, RARB, RASAL2, RASD2, RASGRF1, RBFOX1, RBL1, RBM20, RBM27, RBMS1, RBPMS2, RC3H2, RCAN2, RCN1, REDIC1, REN, RERGL, RFXANK, RGL1, RGMB, RGS6, RGS7, RGS7BP, RGS9, RHOBTB1, RHOD, RHOU, RIC8B, RIDA, RIMBP2, RIT2, RLBP1, RMDN2, RNASEH2C, RNF103, RNF103-CHMP3, RNF150, RNF2, RNF214, RNF7, RNGTT, RNLS, RNPS1, ROBO1, ROR1, ROR2, RORA, RPAP1, RPAP2, RPL13A, RPL36, RPS11, RPS6KA2, RPUSD1, RRH, RTP3, RUBCNL, RUNX1T1, RUNX2, RUSC2, RYK, RYR2, SAFB, SAFB2, SAG, SALL4, SAP130, SCD, SCML4, SCN2A, SCN9A, SCO1, SCT, SCYL3, SDC2, SDCCAG8, SEC14L1, SELENOF, SELENOP, SEMA3E, SEMA4A, SEMA5B, SEPTIN1, SEPTIN14, SERBP1, SESN3, SETBP1, SF3B2, SFMBT1, SFMBT2, SFN, SGCB, SGCD, SGCZ, SGK2, SH3D19, SH3PXD2B, SH3RF3, SH3TC1, SH3TC2, SHISA9, SIGLEC15, SIK1, SIRAL2, SIX1, SIX4, SKOR2, SLAIN2, SLC14A1, SLC14A2, SLC15A1, SLC18B1, SLC22A1, SLC22A15, SLC22A3, SLC24A4, SLC25A10, SLC25A13, SLC25A17, SLC25A21, SLC25A37, SLC25A45, SLC25A48, SLC2A13, SLC2A5, SLC30A4, SLC30A9, SLC35D4, SLC39A11, SLC67A1, SLC6A3, SLC6A5, SLC6A6, SLC9A8, SLCO1A2, SLFN5, SLIT1, SMAP1, SMIM12, SNAP25, SNED1, SNRPN, SNTG2, SNX2, SNX24, SNX29, SORBS1, SORCS2, SORCS3, SOX1, SPAG16, SPAG6, SPATA16, SPATA18, SPATC1, SPEF2, SPMIP7, SPPL2C, SPRN, SPRR2B, SPRR2E, SPRR2F, ST20-MTHFS, ST6GAL1, ST6GALNAC3, ST7, STC1, STC2, STEAP1B, STIMATE, STIMATE-MUSTN1, STING1, STK10, STK32A, STK32B, STK38, STK4, STMN4, STPG2, STPG4, STX1B, STX2, STX4, STXBP5, STYK1, SUCLG1, SUGCT, SUN1, SVOPL, SYN3, SYNE1, SYNE3, SYNPO, SYT4, SYT9, TAAR6, TAF2, TAF5L, TAFA5, TAMM41, TANC1, TANC2, TAOK1, TAOK3, TAT, TBC1D15, TBC1D16, TBC1D22A, TBC1D31, TBX4, TBX5, TBX6, TBXT, TCF20, TCF21, TCF7L2, TDRKH, TDRP, TEAD1, TEKT5, TELO2, TENM2, TENM3, TENM4, TENT5C, TERF2IP, TET3, TEX29, TFCP2, TFEB, TGFB2, TGFB3, THOC5, THRSP, TIAL1, TIMMDC1, TIMP2, TJP1, TK1, TLK1, TM7SF3, TM9SF3, TMBIM1, TMC2, TMCO1, TMEM132E, TMEM135, TMEM144, TMEM154, TMEM161B, TMEM171, TMEM184C, TMEM220, TMEM237, TMEM39B, TMEM68, TMIGD1, TMPRSS2, TNFAIP6, TNFRSF10A, TNFRSF10D, TNFSF13B, TNPO3, TNR, TNS3, TOGARAM1, TOGARAM2, TOMM34, TOX2, TOX3, TP53I11, TPRA1, TPTE2, TPX2, TRDN, TRERF1, TRIM2, TRIM24, TRIM3, TRIM5, TRIM67, TRIM69, TRIM71, TRIML2, TRPA1, TRPC4, TRPM3, TRPM8, TRRAP, TSFM, TSPAN18, TSPAN9, TTC28, TTC32, TTL, TTLL12, TTLL4, TTLL5, TUFT1, TULP4, TXN, TXNL4B, TYMS, UBA2, UBASH3A, UBE2E1, UBE2F, UBE2G1, UBE2QL1, UBR5, UCK2, UCP1, UGT2B28, UGT3A2, UMAD1, UNC13C, UPK3B, UQCC3, UROS, USP12, USP44, USP47, USP48, USP7, UTRN, VASH2, VEGFA, VN1R2, VN1R4, VNN2, VPS13B, VPS41, VPS50, VSIG10, VTI1B, VWA8, WAPL, WDFY4, WDPCP, WDR25, WDR35, WIPF3, WIPI2, WLS, WNK4, WSCD1, WWC1, WWOX, XKR4, XPO5, YAP1, YES1, YIPF3, YIPF4, YPEL3, YY1AP1, ZBTB1, ZBTB20, ZBTB24, ZBTB25, ZBTB7C, ZC3H3, ZCCHC9, ZDBF2, ZDHHC18, ZFHX3, ZFHX4, ZHX3, ZMIZ1, ZNF112, ZNF14, ZNF264, ZNF365, ZNF366, ZNF385D, ZNF410, ZNF521, ZNF525, ZNF536, ZNF568, ZNF583, ZNF608, ZNF662, ZNF667, ZNF677, ZNF713, ZNF740, ZNF765, ZNF771, ZNF804A, ZNF805, ZNFX1, ZNRF3, ZPBP, ZPBP2, ZRANB1
Column: pgen.1010147.s006.xlsx-Gene_Prioritization_by_MAGMA-S3A_Table_Gene_Prioritization_by_MAGMA_-_SNP2GENE
Caption: upstream, 10kb downstream and FUMA GENE2FUNC [11] and provide Table 3A and 3B in **S3 Table**  S3A Table in S3 Table Gene Prioritization by MAGMA—SNP2GENE S3B Table in S3 Table. Gene Prioritization by FUMA—SNP2GENE / GENE2FUNC.(XLSX)  Click here for additional data file

Genes (1360): AAGAB, AAMP, AATF, ABCA13, ABCB10, ABCG8, ABHD12B, ABL2, ABLIM2, ABR, ACBD3, ACER3, ACKR1, ACTN4, ACYP2, ADAM12, ADAM32, ADAMTS1, ADAMTS17, ADAMTS2, ADAMTS8, ADAMTS9, ADAP1, ADARB1, ADCY10, ADGRB1, ADGRB3, ADGRL2, ADGRL3, ADH4, ADPRM, AFAP1, AFF3, AFG1L, AFMID, AGAP1, AGBL1, AGK, AGTPBP1, AIDA, AJAP1, AK9, AKAP12, AKAP13, AKAP19, AKNAD1, AKT3, ALK, ALLC, ALX4, AMOTL2, AMPH, ANK2, ANKMY1, ANKRD18B, ANKRD33, ANKRD44, ANO1, ANO6, ANTXR2, AP2A2, AP3S1, APBB1IP, APCDD1, APP, AQP3, AQP8, ARB2A, ARFIP2, ARG2, ARHGAP15, ARHGAP40, ARHGAP44, ARHGAP8, ARHGEF10, ARHGEF28, ARHGEF7, ARID1B, ARIH1, ARL16, ARL8B, ARMC9, ARRDC4, ART3, ASB3, ASPH, ASTN1, ASTN2, ASXL2, ATAD5, ATF7IP, ATG12, ATG16L1, ATG4C, ATP11A, ATP23, ATP2B2, ATP2C2, ATP5MK, ATP6V1C1, ATP8B1, ATXN7, AURKC, AUTS2, AVIL, AVL9, AXL, B3GALT1, B3GAT1, B3GAT3, B4GALNT4, BACE1, BACH2, BASP1, BATF, BCAS1, BCCIP, BCL2, BEND4, BICRA, BIN2, BIRC5, BIRC6, BLM, BLZF1, BMP2, BMP6, BNIP3L, BOD1L1, BORCS8, BORCS8-MEF2B, BPI, BRAF, BTLA, C10orf88, C11orf42, C11orf87, C16orf95, C22orf31, C5, C6orf118, C8orf34, C8orf58, C9orf152, CA10, CABLES1, CABS1, CACNA1A, CACNA2D1, CACNA2D2, CACNA2D3, CACNB4, CACNG1, CADM2, CADM3, CADPS, CADPS2, CALU, CAMK1D, CAMK2A, CAMTA1, CAP2, CAPN10, CAPN11, CAPN3, CAPS2, CARNMT1, CASP7, CATSPER1, CATSPER4, CATSPERD, CATSPERT, CAV3, CCAR2, CCDC126, CCDC148, CCDC154, CCDC3, CCDC30, CCDC40, CCDC63, CCDC85C, CCDC88A, CCKAR, CCL17, CCNK, CCSER1, CD80, CD82, CDC123, CDH13, CDH18, CDH2, CDH22, CDH23, CDHR5, CDK14, CDK6, CDKAL1, CDKN1A, CDO1, CDT1, CEACAM21, CELA1, CELF4, CEP162, CEP164, CERK, CFAP276, CFAP300, CFAP54, CFAP58, CFAP90, CFAP92, CHCHD2, CHD6, CHI3L2, CHID1, CHL1, CHMP3, CHST9, CHSY3, CHTF18, CIAPIN1, CIB4, CIDEA, CIMAP2, CLCA1, CLCC1, CLCN7, CLDN1, CLDN16, CLEC12B, CLEC1B, CLEC9A, CLGN, CLPB, CLTA, CLUH, CLUL1, CMIP, CMSS1, CMTM7, CNBD1, CNKSR1, CNNM2, CNOT10, CNTD1, CNTN4, CNTNAP2, CNTNAP4, CNTNAP5, CNTRL, COA3, COBLL1, COL23A1, COL25A1, COL4A1, COL4A2, COL5A1, COL6A5, COLEC10, COLEC12, COP1, COPB2, COQ9, COX19, COX7A2L, CPA3, CPAMD8, CPD, CPEB1, CPM, CPNE8, CPQ, CPXM2, CRHR1, CRISPLD1, CRLF3, CRLS1, CSAD, CSGALNACT1, CSKMT, CSMD1, CSNK2A1, CST9L, CTHRC1, CTNNBIP1, CTNND2, CTTNBP2, CUBN, CXCL10, CXCL11, CYBA, CYCS, CYP19A1, CYP27B1, CYP2S1, CYP4A11, CYP4X1, CYRIA, CYRIB, CYYR1, D2HGDH, DAB1, DAB2IP, DAP3, DBNL, DCAF12, DCAF13, DCBLD1, DCC, DCD, DCDC2, DCDC2C, DCHS2, DDX1, DEAF1, DENND2B, DENND2D, DENR, DGKB, DGKI, DHODH, DHX32, DHX38, DHX57, DIP2B, DIP2C, DISC1, DISP3, DLC1, DLG2, DLGAP1, DLGAP3, DNAAF5, DNAH11, DNAH14, DNAH17, DNAH2, DNAJC13, DNHD1, DPP10, DPP8, DPYSL2, DTNB, DYNC2H1, DYNC2I1, DYNLL2, DYNLT2B, DYRK1B, EBF2, EBF4, ECI1, ECSCR, EDEM1, EFR3B, EGFLAM, EHD2, EIF1AD, ELAPOR1, EML3, ENOPH1, ENPP2, ENTPD4, EPB41, EPB41L2, EPB41L4A, EPB41L4B, EPS8L3, EQTN, ERBB4, ERCC6L2, ESM1, ESR1, ESYT2, ETNK2, EVI5, EXOC2, EXOC4, EXOC6B, EXT2, EYA2, EYS, EZH2, FA2H, FABP6, FAM110B, FAM117A, FAM133B, FAM135A, FAM13C, FAM163A, FAM169A, FAM3D, FANCI, FARS2, FASTKD1, FASTKD3, FBN2, FBXL17, FBXO32, FBXW8, FCGRT, FCN1, FER, FERMT2, FGF1, FGF12, FGF14, FGF6, FGGY, FHIP2B, FHIT, FHOD3, FILIP1L, FLI1, FLT3LG, FNDC3A, FNDC4, FOXD1, FOXJ3, FOXP1, FOXP2, FOXP4, FREM2, FRMD3, FRMD4A, FRMD4B, FRMD6, FRMD8, FSHR, FZD10, G0S2, G2E3, GAA, GABRG3, GAL3ST2, GALNT17, GALNT18, GALNT2, GALNT4, GALNTL5, GANAB, GANC, GARIN1B, GAS2, GAS7, GBX2, GCKR, GCNT7, GCSAML, GDF10, GDPD3, GET4, GFM1, GJA4, GLCCI1, GLDC, GLIPR1L1, GLIPR1L2, GMNN, GNAI2, GNE, GNG13, GNG4, GNPAT, GNRH2, GOLIM4, GOPC, GPATCH2, GPC6, GPI, GPM6A, GPNMB, GPR157, GPR158, GPR31, GPR35, GPR39, GPR75-ASB3, GRID1, GRIN2A, GRIN2B, GRK7, GRP, GSDMD, GSG1L, GTF2IRD1, GTF2IRD2, GUCA1C, GUCA2A, GUCY1A1, GULP1, GYS2, HACD2, HACD3, HAND1, HAPLN1, HBE1, HBG2, HBS1L, HCAR1, HCAR2, HCAR3, HCN4, HCRTR2, HEPACAM2, HERC1, HEXD, HGS, HIBCH, HIVEP1, HIVEP2, HJURP, HKDC1, HLA-DQA2, HLA-DQB1, HLF, HMGA2, HNF4A, HNRNPC, HNRNPDL, HORMAD2, HOXC4, HR, HRG, HRH4, HRK, HS3ST1, HSD11B1, HSD11B1L, HSPA2, HSPG2, HTR3C, HTR3E, HYAL4, IAPP, IDNK, IER5, IFITM3, IFNAR2, IFT172, IFT27, IFT43, IFT52, IGF1, IGF1R, IGF2, IGF2R, IGFBP2, IGSF21, IKZF3, IL1RN, IL6R, IMMP2L, IMPA2, IMPACT, IMPG1, INPP1, INS-IGF2, INSIG1, INTS5, INTS6, IPCEF1, IQCH, IQCJ, IQCJ-SCHIP1, IQCK, IQGAP2, ITGAL, ITGB6, ITGB8, ITPKA, ITPKB, ITPRIP, JARID2, KANK4, KAT5, KATNAL2, KCNA3, KCNB2, KCND2, KCNIP1, KCNIP4, KCNN3, KCNQ3, KCNQ5, KCTD1, KCTD14, KCTD20, KDM4C, KHDRBS1, KIAA1614, KIAA1671, KIAA1755, KIF13B, KIF16B, KIF20B, KIFAP3, KISS1, KLF12, KLF5, KLHDC8A, KLHL2, KLHL28, KLHL29, KNG1, KPNA3, KRABD1, KREMEN1, KRT37, KRT38, KRT7, KRT86, KYNU, LACRT, LAMA2, LAMA3, LAMB3, LAMB4, LAMC2, LAMP5, LARGE1, LBH, LCP1, LDB2, LDLRAD2, LHX1, LHX2, LIMCH1, LIMD1, LITAF, LMBRD2, LMNA, LMNTD1, LMTK1, LMX1B, LNPK, LONP1, LONRF1, LOXL2, LPAR3, LPCAT1, LPIN3, LPP, LRCH1, LRIT3, LRP1B, LRP6, LRRC18, LRRC34, LRRC4C, LRRC63, LRRC7, LRRFIP1, LRRIQ4, LRRN2, LRRN4, LSAMP, LSMEM2, LTBP2, LTF, LTK, LUZP2, LXN, LY6D, LYNX1, LYPD6, LYZL6, LZIC, MACROD2, MAD1L1, MAL2, MAP2, MAP3K20, MAP4K4, MAPKAPK5, MARCHF1, MARVELD3, MAST4, MBOAT2, MCAT, MCPH1, MCTP1, MCUB, MDGA2, MDM2, MED13L, MED21, MEF2B, MEF2C, MEIS1, METTL1, METTL25, MEX3A, MEX3B, MFAP3L, MGAT4A, MGAT4C, MIA3, MICAL2, MICOS13, MIER3, MITF, MMP16, MMP21, MNAT1, MND1, MORC1, MPP4, MRPL12, MRPL9, MRPS17, MRPS22, MRPS26, MRPS5, MRS2, MSR1, MSRB3, MSTN, MSTO1, MSX2, MT1E, MT1M, MT2A, MTERF4, MTF2, MTFR1, MTG1, MTHFS, MTMR7, MTPN, MTRR, MTUS2, MUC17, MVD, MYBL2, MYL2, MYO16, MYO3B, MYO5B, MYRIP, NAA25, NALF1, NAMPT, NAV2, NAV3, NCALD, NCAM1, NCAM2, NCAN, NCKAP5, NCOA1, NCOA3, NCOA5, NCOR2, NDRG1, NDST1, NDST3, NDUFA12, NDUFB2, NDUFC2, NDUFC2-KCTD14, NEBL, NECAB2, NECTIN3, NEK7, NELL1, NFIA, NIPSNAP1, NKAIN2, NKD1, NKX2-6, NKX3-1, NLK, NLRC4, NLRP11, NLRP4, NLRP5, NME7, NMNAT1, NOL6, NOS1AP, NPEPPS, NPTX1, NR2C2AP, NR6A1, NRAP, NRCAM, NREP, NRG3, NRN1, NRXN3, NSMAF, NSUN6, NT5C2, NTM, NTN4, NTRK3, NUDT18, NUP98, NWD2, NXNL2, NXPE4, NXPH2, OAZ2, OAZ3, OCA2, OCIAD1, OGFOD3, OLFM3, OPCML, OPRD1, OPRM1, OR10P1, OR11G2, OR11H4, OR2C3, OR2M2, OR2M3, OR51I1, OR51I2, OR52B2, OR52E4, OR52E6, OR52E8, OR52K2, OR52W1, OSBPL1A, OSGIN1, OSMR, OVGP1, OXT, OXTR, PACS1, PAK5, PALLD, PALM2AKAP2, PALMD, PAPPA2, PAPSS1, PARD3B, PARP1, PARP10, PARP11, PASK, PAX9, PCBP3, PCDH17, PCNX2, PCYT1A, PDCD11, PDCD2L, PDE10A, PDE7A, PDLIM1, PDPN, PDXK, PDZD2, PDZRN3, PEAK1, PEBP1, PEX10, PGAP2, PGBD5, PGCKA1, PGS1, PHF21A, PHKG1, PHLPP1, PHYKPL, PI15, PI4K2B, PIAS2, PICK1, PIEZO1, PIH1D1, PIK3R1, PIP4K2A, PITPNC1, PIWIL1, PKD2L1, PKNOX2, PKP4, PLA2G4D, PLCB1, PLCB4, PLCE1, PLCH2, PLCL2, PLEC, PLXNA2, PLXNA4, PMFBP1, PNKD, POC1B, POC1B-GALNT4, PODXL2, POFUT2, POLH, POLR2F, POP1, POU2AF1, POU4F3, POU5F2, POU6F2, PPARD, PPIG, PPIH, PPM1L, PPP1R14C, PPP1R36, PPP2R1A, PPP2R2B, PPP3CA, PRDM16, PRDM5, PRELID2, PREX2, PRKAR1B, PRKCE, PRKG1, PRKG2, PRKN, PRLR, PRMT8, PRR23E, PRR5-ARHGAP8, PRSS16, PRSS48, PRTFDC1, PSAPL1, PSD3, PSME3, PSTK, PTCH1, PTH2R, PTP4A1, PTPRA, PTPRD, PTPRE, PTPRM, PTPRQ, PTPRR, PTX4, PVALB, PXDC1, PYGL, QKI, R3HCC1, RAB11FIP2, RAB17, RAB30, RAB3C, RAB44, RAB6B, RAD18, RAI14, RALBP1, RALYL, RAPGEF4, RARB, RASAL2, RASD2, RASGRF1, RBFOX1, RBL1, RBM20, RBM27, RBMS1, RBPMS2, RC3H2, RCAN2, RCN1, RDM1, REDIC1, REN, RERGL, RFXANK, RGL1, RGMB, RGS6, RGS7, RGS7BP, RGS9, RHOBTB1, RHOD, RHOU, RIC8B, RIDA, RIMBP2, RIT2, RLBP1, RMDN2, RNASEH2C, RNF103, RNF103-CHMP3, RNF150, RNF2, RNF214, RNF7, RNGTT, RNLS, RNPS1, ROBO1, ROR1, ROR2, RORA, RPAP1, RPAP2, RPL13A, RPL36, RPS11, RPS6KA2, RPUSD1, RRH, RTP3, RUBCNL, RUNX1T1, RUNX2, RUSC2, RYK, RYR2, SAFB, SAFB2, SAG, SALL4, SAP130, SCD, SCML4, SCN2A, SCN9A, SCO1, SCT, SCYL3, SDC2, SDCCAG8, SEC14L1, SELENOP, SEMA3E, SEMA4A, SEMA5B, SEPTIN1, SEPTIN14, SERBP1, SESN3, SETBP1, SF3B2, SFMBT1, SFMBT2, SFN, SGCB, SGCD, SGCZ, SGK2, SH3D19, SH3PXD2B, SH3RF3, SH3TC1, SH3TC2, SHISA9, SIGLEC15, SIK1, SIRAL2, SIX1, SIX4, SKOR2, SLAIN2, SLC14A1, SLC14A2, SLC15A1, SLC18B1, SLC22A1, SLC22A15, SLC22A3, SLC24A4, SLC25A10, SLC25A13, SLC25A17, SLC25A21, SLC25A37, SLC25A45, SLC25A48, SLC2A13, SLC2A5, SLC30A4, SLC30A9, SLC35D4, SLC39A11, SLC67A1, SLC6A3, SLC6A5, SLC6A6, SLC9A8, SLCO1A2, SLFN5, SLIT1, SMAP1, SMIM12, SNAP25, SNED1, SNRPN, SNTG2, SNX2, SNX24, SNX29, SORBS1, SORCS2, SORCS3, SOX1, SPAG16, SPAG6, SPATA16, SPATA18, SPATC1, SPEF2, SPMIP7, SPPL2C, SPRN, SPRR2B, SPRR2E, SPRR2F, ST20-MTHFS, ST6GAL1, ST6GALNAC3, ST7, STC1, STC2, STEAP1B, STIMATE, STIMATE-MUSTN1, STING1, STK10, STK32A, STK32B, STK38, STK4, STMN4, STPG2, STPG4, STX1B, STX2, STX4, STXBP5, STYK1, SUCLG1, SUGCT, SUN1, SVOPL, SYN3, SYNE1, SYNE3, SYNPO, SYT4, SYT9, TAAR6, TAF2, TAF5L, TAFA5, TAMM41, TANC1, TANC2, TAOK1, TAOK3, TAT, TBC1D15, TBC1D16, TBC1D22A, TBC1D31, TBX4, TBX5, TBX6, TBXT, TCF20, TCF21, TCF7L2, TDRKH, TDRP, TEAD1, TEKT5, TELO2, TENM2, TENM3, TENM4, TENT5C, TERF2IP, TET3, TEX29, TFCP2, TFEB, TGFB2, TGFB3, THOC5, THRSP, TIAL1, TIMM10B, TIMMDC1, TIMP2, TJP1, TK1, TLK1, TM7SF3, TM9SF3, TMBIM1, TMC2, TMCO1, TMEM132E, TMEM135, TMEM144, TMEM154, TMEM161B, TMEM171, TMEM184C, TMEM220, TMEM237, TMEM39B, TMEM68, TMIGD1, TMPRSS2, TNFAIP6, TNFRSF10A, TNFRSF10D, TNFSF13B, TNPO3, TNR, TNS3, TOGARAM1, TOGARAM2, TOMM34, TOX2, TOX3, TP53I11, TPRA1, TPTE2, TPX2, TRDN, TRERF1, TRIM2, TRIM24, TRIM3, TRIM5, TRIM67, TRIM69, TRIM71, TRIML2, TRPA1, TRPC4, TRPM3, TRPM8, TRRAP, TSFM, TSPAN18, TSPAN9, TTC28, TTC32, TTL, TTLL12, TTLL4, TTLL5, TUFT1, TULP4, TXN, TXNL4B, TYMS, UBA2, UBASH3A, UBE2E1, UBE2F, UBE2G1, UBE2QL1, UBR5, UCK2, UCP1, UGT2B28, UGT3A2, UMAD1, UNC13C, UPK3B, UQCC3, UROS, USP12, USP44, USP47, USP48, USP7, UTRN, VASH2, VEGFA, VN1R2, VN1R4, VNN2, VPS13B, VPS41, VPS50, VSIG10, VTI1B, VWA8, WAPL, WDFY4, WDPCP, WDR25, WDR35, WIPF3, WIPI2, WLS, WNK4, WSCD1, WWC1, WWOX, XKR4, XPO5, YAP1, YES1, YIPF3, YIPF4, YPEL3, YY1AP1, ZBTB1, ZBTB20, ZBTB24, ZBTB25, ZBTB7C, ZC3H3, ZCCHC9, ZDBF2, ZDHHC18, ZFHX3, ZFHX4, ZHX3, ZMIZ1, ZNF112, ZNF14, ZNF264, ZNF365, ZNF366, ZNF385D, ZNF410, ZNF488, ZNF521, ZNF525, ZNF536, ZNF568, ZNF583, ZNF608, ZNF662, ZNF667, ZNF670, ZNF677, ZNF713, ZNF740, ZNF765, ZNF771, ZNF804A, ZNF805, ZNFX1, ZNRF3, ZPBP, ZPBP2, ZRANB1
Column: pgen.1010147.s006.xlsx-Gene_Prioritization_by_MAGMA-Unnamed_1

Paper: PMC9070888 (part 1 of 4)
